Paper: PMC6098080
Source: Rummagene, which extracts columns of genes from supplementary tables. Genes are given as human symbols even where the study used another organism, and not in the table's order.

Column: 41598_2018_Article_30760.nxml--ID-2
Caption: cross-referencing of the animals’ tumour and age data reported in this Article and References [**1**]  Collation of age and mammary tumour incidence metadata of female rats chronically exposed to Roundup herbicideC4C3R1C2C5R2R3C1R4R5
Genes (6): C2 C3 C4A C5 CD1A CD1D
